Source: Rummagene, which extracts columns of genes from supplementary tables. Genes are given as human symbols even where the study used another organism, and not in the table's order.

Genes (623): IL7R, IL3RA, HRAS, PSMD7, PGK1, CCND3, TTK, STAT1, C5, HLA-C, CX3CR1, TNFRSF13C, IFNG, TNFRSF8, CCR1, HLA-DQA1, IKBKB, C2, TXK, CD58, IFIT1, IL15, NFATC3, CXCL8, S100A7, TNFRSF13B, CCR2, IL10, NCAM1, IL34, EGR2, BST1, PYCARD, POU2F2, DOCK9, LAMP3, LY86, SOCS1, OSM, CD274, IL2RA, CD200, KLRD1, CD244, NOD2, FLT3, REL, IDO1, DUSP4, FBP1, NFKB1, IFNAR1, CDK1, UPF2, PTPRC, CMKLR1, CD3G, CD63, FPR2, TREM1, HLA-DRB3, TNFSF4, CD99, NFATC1, IKBKE, ITGA2, MFGE8, ISG15, ALDOA, ATF2, C3AR1, CTSH, CD8B, CEBPB, MICA, CD9, LCK, IL7, UBC, FCER1G, LAIR2, IL2RG, TGFB1, CD96, CD6, CD40, SMAD3, CD74, MX1, TLR3, GZMB, LTA, CYBB, TFRC, IGF2R, LCP1, IL18R1, VCAM1, HLA-DPB1, TGFB2, CD28, LILRA5, LTB, CCL19, PLAUR, STAT4, SMG6, TIGIT, MYD88, CARD11, C7, LAG3, CD46, PTGS2, INPP5D, CD22, IL1R2, MAVS, TNFRSF10C, LTF, C1QB, IKBKG, CD81, IRF8, PECAM1, CD19, LCN2, RUNX3, S100A8, HLA-DOB, CD163, PIK3CG, GNLY, LY9, TNF, GZMK, FN1, HCK, ITGB3, PLA2G1B, SLC2A1, CLEC7A, MAF, LDHA, MS4A2, IRAK2, BCL6, CXCL10, DNAJB2, IFI27, C4BPA, IL4R, NFKBIA, CD80, GTF3C1, JAK3, IFI16, TBX21, BST2, ITGB4, IFNGR1, IFI35, CD7, IRAK1, MAP2K2, DMBT1, VEGFC, THY1, KLRK1, ZAP70, IL5RA, GZMM, IFITM1, CD2, MR1, CD48, TLR4, SELE, ZNF205, FYN, IL17RA, CXCL13, MIF, RORA, EPCAM, CD37, ELK1, NFKB2, PBK, LILRB1, PRG2, CLEC4A, TFE3, PSMB9, TNFRSF1A, CYLD, CASP8, BLNK, CCR4, SBNO2, SH2D1A, IL11RA, CCR5, PDCD1, ICOSLG, IGF1R, BTLA, TAPBP, HLA-G, CXCR4, CASP10, PSMB10, CSF3R, TRAF6, ST6GAL1, TAP1, CCL11, ATG7, GZMH, CD247, ARG2, CD38, IFITM2, LILRB2, TLR5, C1QA, FCGR2A, CASP1, TBK1, ADORA2A, CFP, TLR6, CR1, CD79A, STAT5B, CCL14, HLA-DRB4, IFIT2, SMG1, CD209, THBS1, MSR1, TNFRSF9, CHIT1, HMGB1, HSD11B1, CD180, CXCL5, CR2, ICAM1, ITGB1, FCER1A, TNFSF10, AKT3, CREB5, IL18, TFEB, CD276, ICOS, F2RL1, TNFSF8, CXCR2, CD24, IL1R1, UPF3A, CFD, SERPING1, TLR10, MAPK3, ALDOC, DUSP6, ATG12, TNFSF13, JAM3, FAS, IL6, BMI1, CD40LG, FEZ1, CXCL2, NRP1, APP, IL18RAP, BIRC5, FCGR1A, PSEN2, IRF1, ATG5, CD33, LILRA1, MAPKAPK2, NCF4, PDCD1LG2, KIT, SPA17, ICAM4, ABCB1, CD3E, CCL18, FLT3LG, F13A1, CXCR1, MAP2K4, CD68, HAVCR2, TLR2, NLRC5, CTSS, RORC, APOE, TANK, CD8A, IL21R, LDHB, CCL5, NOTCH1, CXCL12, ANXA1, PIN1, CCL4, IRF2, PPBP, MAP3K7, LY96, LAMP1, MAP3K5, CD83, C1QBP, CREB1, IRF3, CDH5, SLAMF1, TRAF2, RIPK2, HLA-DMB, CD5, CCRL2, TNFSF13B, PFKP, RELA, RIGI, IFNAR2, TLR8, TNFRSF12A, FCER2, ECSIT, IRF4, STAT6, TNFRSF11B, EGR1, IL1B, ENO2, PFKM, SLC11A1, MICB, POU2AF1, S100B, PIK3CD, GPI, CCL8, TLR7, BID, MME, CCR6, BCL10, PDGFC, CASP3, CCL13, CX3CL1, IL12RB2, ENTPD1, ITGAM, CD27, MAPK8, CD164, IL6ST, SPP1, IL15RA, KLRF1, MRC1, TICAM2, CD59, CCL3, NUP107, CXCL1, ENO3, MEF2C, TNFRSF4, CXCL3, FADD, GADD45B, IL10RA, RUNX1, COLEC12, POLR1G, IL6R, LIF, TNFSF12, CTLA4, ITGAL, MST1R, CCL22, ALCAM, HLA-E, SLAMF7, EOMES, CD53, JAK1, XCR1, ITK, BCL2, FOXP3, ICAM3, RRAD, NLRP3, TCF7, SMAD2, CTSG, VEGFA, A2M, MCAM, BLK, UPF1, TARP, MS4A1, PRKCD, LTK, PISD, CD34, MUC1, ANP32B, XCL2, CXCR5, TXNIP, IL13RA1, EWSR1, MAP3K1, ITCH, SIGIRR, GZMA, SMG5, CARD9, KLRC2, CDKN1A, YTHDF2, BPGM, IRF7, COL3A1, LTBR, FCGR3A, STAT3, TAB1, CXCL11, CCL17, CD55, TICAM1, ABL1, CEACAM1, IL12RB1, DPP4, ITGAE, ITGA5, SLAMF6, CCL3L1, CCR7, IL32, SIGLEC1, IL13RA2, PSEN1, TP53, C6, CEACAM6, HLA-A, TNFRSF14, JAML, SMG7, CD84, CD79B, TNFRSF11A, CD86, FOS, CFB, CD47, SAA1, PRF1, TNFRSF10B, THBD, NOD1, LAMP2, UPF3B, TLR1, IL2RB, CTSL, TNFAIP3, CCL21, ITGA4, CSF1, CCL23, ADA, TIRAP, TOLLIP, IL16, SH2B2, LRP1, IRF5, LRRN3, TAP2, C1S, CKLF, BATF, CCL2, TRAF3, CD4, TLR9, ENG, ATF3, SPINK5, ITGA6, SPN, ITGAX, TYK2, CMA1, PAX5, ISG20, SYK, PLAU, LGALS3, CLEC5A, HLA-DPA1, TNFSF14, TAL1, CXCL16, C4B, RPS6, PNMA1, CD14, STAT2, HLA-B, ITGA1, PLA2G6, FOXJ1, CXCL6, MAPK11, CDH1, FCGR2B, NFATC2, ATG10, CD1D, NFATC4, CD36, ETS1, CXCR6, CSF2RB, GAPDH, CYFIP2, CSF1R, CREBBP, ATF1, LYN, TNFRSF18, AXL, CXCL9, MERTK, CHUK, ATF4, BTK, IFIH1, HLA-DQB1, ILF3, MAP4K2, ATG16L1, IL33R, JAK2, BAX, PRKCE, PDGFRB, PSMB8, IL1RN, RELB, CFI, USP9Y, MAPK14, PGAM4, CXCL14, SELPLG, CCL20, MAP2K1, TREM2, CD1C, PPARG, C1R, KLRB1, HLA-DMA, LILRB3, BCL2L1, KLRG1, PSMB7, ICAM2, REPS1, TNFRSF1B, C3, CD44, MARCO, KLRC1, MAPK1, CD3D, PGAM1, CXCR3, CD70, TPSAB1, TNFSF15, ITGB2, SELL, OAS3, S100A12, PVR, TNFRSF17, IRAK4, HLA-DRA, CTSW, EP300, IL1RAP, NT5E
Column: 41591_2022_2189_MOESM17_ESM.xlsx-Cascone_SourceData_ED_Fig7g-Differential_expression_Log2_Fold_change_of_genes_between_Nivo_CT_and_Ipi_Nivo_CT_of_MPR_samples_in_NEOSTAR_patients

Genes (626): IL1B, LRRN3, F13A1, IL2RG, PSEN1, ALDOC, HLA-DRA, TNFRSF14, IFITM1, CXCL16, SH2D1B, PIK3CD, CASP1, PVR, IL1RN, TNFRSF12A, PSEN2, BID, ICOS, MUC1, CD80, IRF4, BST2, CARD9, PDGFC, YTHDF2, MARCO, PLAUR, REL, CD84, CREB1, MST1R, ADORA2A, ITGB3, EGR2, GADD45B, PSMB7, IL12RB1, NOD1, CD55, BAX, TRAF3, TIRAP, C1QB, TLR7, CEBPB, NT5E, PBK, TARP, IFITM2, CD19, COL3A1, LAMP1, TIGIT, HLA-DRB4, MAPK1, CCL8, IDO1, TNFRSF13B, MAP2K2, NFATC1, IGF1R, C1S, SELL, PGAM1, TNFRSF4, CHUK, CXCL14, CCL5, HLA-DMB, TP53, NCF4, NFATC4, ITGA1, CXCR3, CXCL6, RRAD, CD164, CXCR2, CD1C, CCR6, CX3CR1, TNF, ITGA6, DDX43, C4B, MAP2K1, TNFRSF1B, IL32, ATG7, HLA-DQB1, LY96, GZMB, CX3CL1, RELA, OSM, TNFRSF10C, FCGR3A, LRP1, CCND3, TNFSF10, TNFRSF9, ENO2, C5, CCL13, C1R, PRF1, PRG2, IRF1, NFKB2, RIGI, IL7, MRC1, CXCR6, IL11RA, FYN, DNAJB2, MAP3K7, IKBKB, STAT2, SLC11A1, CCR1, CCL21, CD3G, C6, CASP3, CD5, BLNK, ALDOA, FCGR1A, CTSG, GPI, IL13RA1, GZMA, TFRC, ITGA5, TNFRSF11A, RPS6, NCAM1, CREB5, LAIR2, THBD, CD207, CXCL2, PLAU, IL18RAP, TNFRSF17, ECSIT, NFATC2, IFI16, SMG7, CARD11, IL4R, CCL18, CD244, TNFRSF10B, IL1RAP, RORC, LDHA, TNFSF13, BCL2, TNFSF8, CD81, CD9, PGK1, CD53, SIGIRR, PNMA1, EWSR1, ZNF205, IKBKG, IL21R, ITGAE, PLA2G6, IRF7, MICB, CSF1, CD96, PAX5, CD86, ILF3, JAK3, ARG2, LTB, UPF3B, CXCL3, POU2AF1, HLA-E, CD48, FADD, ATF2, TREM1, CFB, IL6, BMI1, IL6ST, IFNG, AXL, CCL17, CD276, LTK, ATF4, CD28, HCK, PSMB8, MNX1, CCL20, HRAS, SMAD3, LAG3, PIN1, HLA-B, S100B, HLA-DPB1, CD68, TLR6, LTA, CD40LG, HLA-DOB, CTLA4, TANK, ANXA1, IRAK1, A2M, MFGE8, NOTCH1, IL34, CCRL2, SMG5, UPF3A, CTSH, CD40, GAPDH, CD2, ICOSLG, TLR2, FCGR2A, MAP3K1, CTSS, CD180, C7, TAL1, CYFIP2, ALCAM, CD83, LCN2, DMBT1, HLA-A, ITGB1, TLR10, TNFRSF13C, SYT17, IL15RA, TAPBP, IL12A, CKLF, ITGA2, CD200, IKBKE, CR2, CD209, CASP8, NOD2, AKT3, ITGAM, CD1D, MAP3K5, S100A8, LILRA5, SMG1, IL36R, IFNAR1, CD22, TAB1, FAS, IFI35, REPS1, MAVS, GZMK, CD99, TNFSF13B, BPGM, ITGB4, KLRD1, ITGAL, PGAM4, NFATC3, IL12RB2, LDHB, TGFB2, ETS1, SERPING1, IL10, NRP1, TICAM1, SLAMF1, BCL10, CCR7, C3AR1, LIF, CD79B, TNFRSF11B, TNFSF14, UPF1, FCER1G, IL16, FEZ1, CXCL9, CLEC5A, TGFB1, SMG6, SIGLEC1, KLRK1, CD37, CSF2RB, HSD11B1, IL17RB, ITK, BATF, ICAM1, TXNIP, TNFRSF1A, SLAMF7, KLRC1, CCL2, PTGS2, CFD, KLRG1, CXCL11, IL3RA, PLA2G1B, MAPK8, IL13RA2, MSR1, SAA1, STAT5B, PECAM1, PRKCD, ELK1, DPP4, CD74, IL1R1, CLEC7A, GTF3C1, LGALS3, ABL1, BTK, POLR1G, MAP4K2, TLR1, RUNX3, FPR2, CD7, LAMP3, STAT4, FOXP3, DUSP6, TNFRSF18, IFIT1, MAPK3, HMGB1, C1QA, APP, MAPK14, INPP5D, THBS1, ISG15, CD163, LTBR, CHIT1, BIRC5, CD46, LY9, F2RL1, MAF, TLR4, TREM2, MS4A1, TTK, SOCS1, IL5RA, ZAP70, IL2RA, PDCD1LG2, TLR5, NFKB1, CFI, CXCL5, SPP1, CD59, IRAK2, CTSW, PDGFRB, SH2B2, CSF1R, ATG16L1, CD3E, NUP107, IFI27, CD8A, C2, ITGAX, TNFSF4, ATG12, CCL11, ENO3, LYN, PFKM, TFEB, C4BPA, EGR1, CDH5, VEGFC, DUSP4, CD1A, IRF3, FOS, MYD88, IL2RB, COLEC12, TAP2, FBP1, MERTK, CD8B, ST6GAL1, CD14, HLA-DPA1, ICAM3, EP300, CTSL, ENG, SLC2A1, CD79A, CXCL8, IL18, STAT6, CD34, IFNAR2, MR1, LCP1, CD44, USP9Y, TBK1, CD4, CD247, TOLLIP, FCGR2B, LY86, XCR1, CD6, PSMD7, MIF, ABCB1, ATF3, CXCL10, CLEC4A, IL7R, ITGB2, PDCD1, UPF2, HLA-DMA, IL6R, HAVCR2, PTPRC, LILRB2, ISG20, NLRP3, ATG10, KLRC2, FOXJ1, CCR2, CCL23, KLRB1, FLT3, MAPKAPK2, IL10RA, APOE, CD274, GNLY, TFE3, ENTPD1, IFNGR1, ATG5, CREBBP, ITCH, CCL14, SYK, GZMH, CYBB, CD36, BST1, TYK2, SLAMF6, CD33, SPN, IL15, SPINK5, PYCARD, MEF2C, TLR8, KIT, MAP2K4, FCER1A, CYLD, IGF2R, TAP1, GZMM, ICAM2, CXCR4, SELPLG, CCL3L1, PSMB9, CMKLR1, C1QBP, CD38, IRAK4, CD58, ICAM4, TXK, LILRB3, JAM3, SBNO2, FLT3LG, IL33R, VCAM1, MICA, UBC, SPA17, IL18R1, IRF2, CDH1, IL23A, MAPK11, DOCK9, EPCAM, TPSAB1, CCL19, LAMP2, PRKCE, CR1, CCR5, FN1, CD63, PIK3CG, TICAM2, BCL6, PFKP, PSMB10, SMAD2, MME, CD27, C3, CCL3, S100A12, IL1R2, PPBP, CXCL13, CD3D, MS4A2, MCAM, JAK1, IFIH1, CD24, VEGFA, CEACAM1, PISD, CSF3R, TRAF2, CCR4, THY1, TNFSF12, BCL2L1, CEACAM6, HLA-DQA1, HLA-DRB3, MX1, ITGA4, NFKBIA, TNFAIP3, LILRB1, TNFSF15, IRF8, LILRA1, CDK1, CCL22, JAK2, IFIT2, JAML, TNFRSF8, SH2D1A, OAS3, CASP10, CXCL12, RIPK2, STAT1, LTF, CCL4, CD47, ANP32B, IL17RA, HLA-C, TCF7, RELB, TBX21, TLR3, ATF1, LCK, SMPD3, CFP, ATM, PPARG, IRF5, CXCR5, TRAF6, RORA, CDKN1A, STAT3, POU2F2, XCL2, BTLA, KLRF1, RUNX1, HLA-G, NLRC5, CXCL1, ADA
Column: 41591_2022_2189_MOESM17_ESM.xlsx-Cascone_SourceData_ED_Fig7h-Differential_expression_Log2_Fold_change_of_genes_between_Nivo_CT_and_Ipi_Nivo_CT_of_No_MPR_samples_in_NEOSTAR_patients

Paper: PMC10033402
